Paper: PMC10288990
Gene lists read by software from the paper's tables and supplementary files (Rummagene). Names were converted to human gene symbols, whatever the organism studied; row order is not kept.

Column: fonc-13-1187521.pdf-5-Gen
Genes (8): COL1A2, SPARC, FN1, COL6A3, COL12A1, THBS2, BGN, COL5A2
